Source: Rummagene, which extracts columns of genes from supplementary tables. Genes are given as human symbols even where the study used another organism, and not in the table's order.

Genes (12): EGF ERBB2 HSPA13 IL10 IL1RN MMP2 MTHFR NQO1 PARP1 PTPN11 SULT1A1 TP53
Column: 1471-230X-9-76.nxml--Gene_polymorphism

Paper: PMC2766386
